Paper: PMC7875972
Gene lists read by software from the paper's tables and supplementary files (Rummagene). Names were converted to human gene symbols, whatever the organism studied; row order is not kept.

Column: 41598_2021_82856_MOESM1_ESM.xlsx-Supp_1A_Venny_Exp_Genes-Unnamed_7
Caption: CD90 (THY-1) and CD105 (ENDOG), confirming our original data42, in addition to CD-44 (Fig. **1a**)  Supplementary Data
Genes (84): ABCA13 ACTN3 ADAMTSL1 ADM5 ALCAM ALS2CL AP1M2 BCL3 BNC1 BNIPL CALY CAPN6 CDA CFAP206 CIDEA CLCN1 CLDN11 CLDN9 COL6A1 CP CRB3 CTXN1 CXCR1 DCHS2 DCN DLL1 DNALI1 ELAVL2 ERAS F12 FOXA3 FOXI1 FOXRED2 FUOM GABRA1 GGN GGT6 GPC1 GPSM3 HENMT1 HOXD1 IRX2 KLHL32 LAG3 LAMA2 LAMB3 LARGE2 LIME1 LIN7A MEOX2 MFAP4 MTCP1 MTUS2 NFE2 P2RY11 PEX11G PID1 PKP3 PLEKHS1 PON3 PRDM1 PRRG2 PTPRR RASEF RILP RRAD S100A14 SEMA3D SERPINB7 SIGIRR SLC19A1 SLC7A3 STAP2 STPG2 STPG3 TBX18 TMC8 TMOD4 TNFRSF8 TNMD UCN2 XDH ZC2HC1B ZMAT4

Column: 41598_2021_82856_MOESM1_ESM.xlsx-Supp_1A_Venny_Exp_Genes-Unnamed_13
Caption: CD90 (THY-1) and CD105 (ENDOG), confirming our original data42, in addition to CD-44 (Fig. **1a**)  Supplementary Data
Genes (555): ABCA9 ABCC8 ABCD2 ABHD12B ACBD7 ACE ACOT12 ACSL5 ACTN2 ACVR1C ADAM23 ADAMTS20 ADAMTSL3 AFF3 AGTR1 AK5 AKAIN1 AKNAD1 ALB ALOX15 ALPK2 ALX1 ALX4 ANKRD34B ANKS4B ANPEP AOC3 ARHGAP20 ARHGAP24 ARHGEF4 ARMC2 ARSG ASB9 ASCL4 ASXL3 ATL1 ATOH8 B3GAT2 B3GNT4 B4GALNT1 BAALC BATF3 BCO2 BEAN1 BHMT BICDL1 BLNK BMAL2 BPIFC CABCOCO1 CACNA2D3 CACNB2 CACNB4 CADPS CAPNS2 CAPS2 CASQ1 CATSPERQ CAVIN4 CBLN3 CCDC85A CCNO CCSER1 CD164L2 CDH7 CDK6 CFAP47 CHMP4C CHN2 CHODL CHRDL2 CHRNA3 CHST9 CLDN10 CLDN2 CLGN CLIC2 CLSTN2 CLXN CMTM8 CMYA5 CNTN6 COL21A1 COL4A4 COL4A5 COLGALT2 CORO2B CPAMD8 CPNE4 CRHR2 CRISPLD1 CRYGS CTF1 CTNNA3 CTNND2 CTSC CUX2 CWH43 CXCR4 CYP27A1 CYP46A1 DAAM2 DAB2 DACH1 DACT3 DDIT4L DDN DEPTOR DHRS11 DHRS3 DIPK1A DKK2 DLK2 DLL4 DMBX1 DNAH3 DNAI3 DNAJC22 DNAJC6 DOCK3 DOCK8 DPP4 DPYS DUSP15 DUSP28 DYNLT4 DYNLT5 EBF2 ECM2 EDARADD EDNRA EFNB2 EID3 ELAVL3 ELMOD1 ELOVL7 EML6 ENPP2 ENPP5 EPB41L4A EPHA3 EPHA6 EPHX2 EPM2A ERAP2 ERC2 ERICH2 ESRRG EVA1C EXPH5 EYA1 F5 FA2H FAM110B FAM149A FAM162B FAM174B FAM78B FBP1 FBXO15 FBXO17 FBXO43 FCGBP FGD3 FGF2 FGF5 FGFBP3 FHIT FNDC1 FOXA1 FOXD2 FOXG1 FREM1 FRMPD1 FRZB FSIP1 FXYD6 GALR2 GAS2L2 GASK1A GASK1B GBP1 GLRB GNG13 GNG4 GPC3 GPM6A GPNMB GPR135 GPR137C GPR45 GRID2IP GRIP1 GRK4 GRTP1 GSDME GUCY2F GYPC HACD1 HACD4 HAND2 HCN2 HEPHL1 HEY2 HKDC1 HOXB8 HOXB9 HOXC10 HOXC11 HOXC5 HOXD10 HRCT1 HRK HS3ST1 HTR1D ICAM5 IGSF11 IGSF22 IL17RB IL1RAPL1 IL31RA IL34 IL5 IL6R INA INKA1 INSM1 INSRR INSYN2B IQCN IRS4 ITGA4 JAM2 KANK4 KCNA6 KCNAB1 KCNE1 KCNH7 KCNK15 KCNMA1 KCNMB4 KCNQ4 KCTD16 KIAA1755 KIAA2012 KLHDC8A KLHL31 KMO KREMEN2 KRT222 LCK LCN2 LEPR LHCGR LHX2 LMTK1 LMTK3 LONRF2 LPAR2 LRIG3 LRMDA LRP2 LRRC23 LRRC4 LRRIQ3 LRRK1 LRTM3 LYSMD2 MAGEE2 MAK MAOA MAOB MAP3K15 MAPK12 MAST1 MB MCHR1 MCOLN2 MCOLN3 MEI4 MGAT4C MKRN3 MLXIPL MMP24 MMP25 MMRN1 MMRN2 MOGAT1 MOXD1 MPP3 MTMR7 MUC20 MYH7 MYLK MYO16 MYO5C MYOT N4BP2L1 NAALADL2 NDST3 NEXN NFASC NHLH2 NIM1K NIPAL1 NKX3-1 NMS NODAL NOVA2 NPAS1 NPAS3 NPFFR1 NPHS2 NPM2 NPNT NPR3 NPY NPY1R NR2E1 NRL NRSN2 NSUN7 NT5C1A NTN1 NTN3 NWD1 NXPH2 NXPH3 OCA2 OGN OPRD1 OTOGL OTULINL OVOL2 P2RX2 P2RX7 P4HA3 PABPC5 PACRG PAG1 PALMD PAX3 PCDH17 PCDH18 PCDH20 PCSK6 PDE11A PDE5A PDE7B PDGFRA PDIA2 PDLIM3 PDPN PGBD5 PHYHIP PHYHIPL PI15 PIEZO2 PITX2 PKHD1L1 PKIA PKIB PLA2G4A PLA2R1 PLCG2 PLCL1 PLCXD2 PLPPR5 PLXDC1 PODN POLN POU2AF3 POU4F1 PPARA PPFIA2 PPP1R3B PPP1R3C PRDM8 PRKAA2 PRKAR1B PRKCH PROKR2 PRRG3 PRRG4 PRRX1 PRSS35 PRTG PSMB8 PTER PTGER2 PTGIR PTN PTPN5 PTPRZ1 PTX3 RAB38 RAB3B RAD9B RASL12 RASSF4 RASSF9 RBP7 RCAN2 REM1 RERG RFX4 RGCC RGS16 RGS2 RGS20 RGSL1 RIMBP2 RIMKLB RIMS1 RNASE4 RNF212B ROR1 RORB RPP25 RYR3 SAP25 SATB1 SCG3 SCN3A SCN5A SCN9A SEC16B SEL1L2 SEMA6D SERPINI1 SERTM1 SH2D6 SH3RF2 SHROOM4 SIGLEC1 SIM1 SKAP1 SLC10A4 SLC11A1 SLC12A8 SLC13A5 SLC15A2 SLC16A12 SLC17A7 SLC1A1 SLC1A3 SLC24A3 SLC25A41 SLC29A2 SLC30A3 SLC35F3 SLC35G2 SLC37A2 SLC39A8 SLC40A1 SLC43A1 SLC45A1 SLC4A3 SLC6A12 SLC6A15 SLCO1C1 SLCO2A1 SLIT1 SMCO4 SMPDL3A SNAP91 SNCA SNX31 SORCS1 SOX6 SP100 SP8 SPIN4 SPOCD1 SPTB SPTBN4 SPTLC3 ST6GALNAC3 ST6GALNAC5 ST8SIA1 STX3 SUSD3 SVEP1 SYBU SYNPO2 SYNPO2L SYNPR SYT1 SYT10 SYT3 SYTL5 TAFA1 TAGLN3 TCIM TDRD12 TDRD5 TECTA TENM1 TFPI2 THBS4 THNSL2 THRB THSD7A TIPE3 TLR2 TLR9 TM6SF1 TMEM130 TMEM140 TMEM150C TMEM178A TMEM200A TMEM255A TMEM26 TMEM81 TMEM92 TMOD2 TMTC2 TNC TNFRSF11A TNFRSF19 TNFSF11 TNFSF13 TNFSF18 TOX TRAM1L1 TRMT9B TRPC3 TTBK1 TTC16 TTLL6 TTPA TULP2 TVP23A UBAP1L UGT8 USP43 VGLL3 VIT VSTM4 WASF3 WDR64 WFIKKN1 WNT2 XIRP1 XK YY2 ZDBF2 ZDHHC14 ZFP69B ZIC4 ZNF385D ZNF467 ZNF630 ZNF704

Column: 41598_2021_82856_MOESM1_ESM.xlsx-Supp_1A_Venny_Exp_Genes-Unnamed_19
Caption: CD90 (THY-1) and CD105 (ENDOG), confirming our original data42, in addition to CD-44 (Fig. **1a**)  Supplementary Data
Genes (213): ABI3BP ABLIM2 ACKR2 ADAMTS2 ADAMTS5 ADAMTSL2 ADAMTSL5 ADCYAP1R1 ADD2 ADGRD1 AHNAK2 ALOXE3 APBA1 AQP1 AQP10 ARHGAP22 ARHGAP27 ARHGAP4 ARHGAP9 ARMCX2 ARMCX5 ART3 ATP1A3 ATP6V1B1 BAIAP2L2 BEGAIN BTNL2 CACNA1D CACNA1I CALB2 CASZ1 CAV3 CCDC88B CCT6B CDH23 CDH3 CELF3 CHRNA10 CHRNA7 CIDEB COMP COX4I2 CPLX2 CUBN CYP1A1 CYP27B1 DEGS2 DLL3 DNAH6 DNAI1 DOK5 DPF3 DRAXIN DTX1 DUSP22 DYDC2 ECEL1 EFCAB6 ELFN1 ELFN2 ENPP6 EPOR EPS8L3 EXOC3L4 FADS6 FAM227A FAM78A FGF1 FIBCD1 FST FXYD1 FZD10 FZD5 GABRQ GAL3ST4 GBX2 GDF9 GFAP GGT1 GLIS1 GNG12 GPR25 GPRASP1 GPRASP2 GPRASP3 GRM4 GRPR GSPT2 GUCY1A1 HAPLN4 HNMT HSPA12A HSPA12B HTRA3 IGF2 IGSF9B IL10RA IL1R1 INPP5D IRF8 ITIH4 JPH4 KAZN KCNB1 KCND3 KCNF1 KCNG1 KCNK4 KCNK5 KDF1 KIF26B KIRREL3 KISS1 KSR2 LAMC3 LBX2 LDHD LIPA LIPJ LMX1A LMX1B LPXN LRRC74B LSP1 LSR LY6G6C MAF MAFB MAMLD1 MATN2 MATN4 MBNL3 MCTP1 MEF2B MGAT5B MISP MMP17 MSX2 MYL4 MYO1A NEFH NKD2 NKX1-2 NKX3-2 NRG1 NRG2 NTRK1 PARVB PCSK4 PFN4 PIK3R5 PKD1L1 PLPP3 PNPLA3 PODXL2 PPEF1 PRSS36 PSD2 PTPN20 PTPRN2 RAB37 RBP4 RCSD1 RET RFLNA RNF43 RTN4R S100A16 SCARA5 SCN4A SDSL SERPINB11 SH3TC2 SHISA3 SLC12A7 SLC23A3 SLC37A1 SLC38A5 SLC6A1 SLC8A3 SLC9A3 SOX9 SPARCL1 SRL ST6GAL1 STARD8 STRA6 SYN1 THEM5 THPO TMEM185A TMEM37 TMEM42 TNFRSF18 TOPAZ1 TRABD2A TRABD2B TRIM13 TSPAN32 TTC12 UNC13D UNC5C UNC5CL VAX2 VIL1 VWF WNT1 WNT9A ZBTB7C ZC4H2 ZFR2 ZNF75D ZSCAN32

Column: 41598_2021_82856_MOESM1_ESM.xlsx-Supp_1A_Venny_Exp_Genes-Unnamed_25
Caption: CD90 (THY-1) and CD105 (ENDOG), confirming our original data42, in addition to CD-44 (Fig. **1a**)  Supplementary Data
Genes (383): AASS ABCC3 ABI3 ABO ACKR3 ACTA2 ADAM8 ADAMTS18 ADARB1 ADGRF4 ADORA1 ADRA1B ADRA2A ADRA2C ADRB1 AGPAT3 ALOX12B ANKK1 ANO1 ANTXRL APOD ARHGEF15 ARL5C ASCL2 ATP10A ATP2B2 ATP8B4 BACE2 BCL2A1 BDKRB2 BIK BMP2 BPIFB2 C1QTNF12 C1QTNF5 C3 C5 CADM3 CALML5 CAMSAP3 CAPN8 CASP14 CCDC152 CCDC188 CCL17 CCND1 CCR7 CCR8 CD70 CDSN CELF5 CHAD CHRM3 CLCA2 CLDN4 CLDND2 CNFN COBL COL18A1 COL6A2 COL9A3 COXFA4L2 CRMP1 CRTAC1 CSF2RB CST6 CXCR2 CYP19A1 DACT2 DDC DERL3 DHRS9 DISP3 DMKN DNAAF1 DPEP1 DPP6 DPPA2 DPPA4 DRD2 DSC1 DSG1 DSG3 EDAR ELN EMX2 ENDOU ENOX1 ENPP3 EPHA1 EPHA8 EPS8L2 EREG ESRRB ETS2 EXOC3L1 FAM163A FAM178B FAM3D FAM43A FAM53A FAS FBN3 FBXL15 FBXL7 FERMT1 FERMT3 FGF19 FGF4 FGFBP1 FGFR4 FIBIN FLI1 FOLR1 FOSB FOXN1 FOXP3 FUT1 FXYD4 GABRA2 GALNT6 GATD1 GCGR GCNA GJB1 GJB2 GJB3 GJB4 GJB5 GLI1 GNGT2 GNRH2 GPR101 GRB10 GRB7 GRHL2 GRHL3 GRM1 GSC GUCA1B HAS2 HAS3 HMX3 HNF4G HS6ST3 IFITM10 IL1R2 IL36RN INCA1 IRAG2 ISL1 ISLR ISLR2 IVL KBTBD11 KCNN4 KCNQ1 KDR KHDC3L KIF12 KIF1A KLC3 KLHDC9 KLHL30 KLK10 KLK13 KLRG2 KRT13 KRT14 KRT15 KRT16 KRT17 KRT18 KRT19 KRT25 KRT5 KRT6A KRT6B KRT75 KRT78 KRT80 KRTDAP LAD1 LAMC2 LAPTM5 LDB3 LGR6 LHX9 LINGO1 LMAN1L LPAR5 LRRC27 LRRC3 LRRC31 LUZP4 LY6D LY6E LYNX1 LYPD3 MAB21L1 MAB21L3 MALL MFNG MMP13 MMP9 MPZL2 MPZL3 MRGPRF MROH7 MT1E MUC13 MUC2 MUC4 MUC5AC MUC5B MX2 MYO18B MYO1D MYO1F MYO7B NALF1 NALF2 NCCRP1 NCF4 NECTIN4 NIPAL4 NOS1 NRAP NTSR2 OCSTAMP OLIG3 OMP OOEP OSR1 OTOF OTOP1 OTP OTUD7A OTX2 OVOL1 PADI3 PADI6 PAPOLB PCED1B PDCD1 PECAM1 PGPEP1L PHOSPHO1 PI16 PINLYP PLCH2 PLCXD1 PLEKHF1 PLEKHG6 PLET1 PLPP4 PLXNA4 POU2F2 POU2F3 PPP2R2C PRDM14 PRDM16 PRR5 PRRT1 PRSS33 PRSS8 PTGER4 PTGS2 PTHLH PTP4A3 PTPN6 PTPN7 PTPRE PWWP2B RAB17 RAB25 RAPSN RASAL3 RASGRF2 RASSF10 RGS5 RIPK4 RNF112 RNF208 RNF39 RORC RXFP3 S100A12 S100A2 S100A8 S100A9 SACK1B SAMD13 SBSN SCNN1B SCNN1D SCUBE1 SDK1 SEMA5A SERPINB10 SH3YL1 SHTN1 SLC13A3 SLC17A9 SLC27A6 SLC34A2 SLC35G6 SLC39A4 SLC52A3 SLC5A10 SLC5A11 SLC5A5 SLC9A2 SLC9B1 SLCO2B1 SLCO5A1 SLURP1 SMC1B SMIM22 SOCS1 SORCS2 SOX14 SOX15 SOX18 SPINK5 SPNS3 SPO11 SSTR2 SSUH2 ST14 STAMBPL1 STING1 SULT4A1 SULT6B1 SVIP TACR1 TAFA5 TC2N TCHH TEK TERB1 TIE1 TLE2 TLL1 TMEM100 TMEM223 TMEM235 TMEM236 TMEM88 TMEM98 TMPRSS2 TMPRSS4 TMPRSS5 TMPRSS6 TNF TNFSF9 TNK1 TNN TNS3 TNS4 TP63 TPRG1 TRAF3IP2 TRIM29 TRIM72 TRIML2 TSHZ2 TSNARE1 TSPYL5 TTLL10 UFSP1 UGT3A2 UPP1 VENTX VSTM2L WNT16 WSCD1 XG ZBTB32 ZC3H12D ZCWPW1 ZNF343 ZNF750

Column: 41598_2021_82856_MOESM1_ESM.xlsx-Supp_1A_Venny_Exp_Genes-Unnamed_31
Caption: CD90 (THY-1) and CD105 (ENDOG), confirming our original data42, in addition to CD-44 (Fig. **1a**)  Supplementary Data
Genes (294): ABCA4 ABCA7 ABCA8 ABCC9 ACOX2 ACSL6 ADA2 ADGRE3 ADRA1D ADRA2B ALDH1A3 AMPH AMZ1 ANGPTL5 ANKRD1 ANKRD63 ANKRD65 ANO2 AP3B2 ARHGAP45 ARHGEF9 ARMC3 ARSJ ASPHD1 ASTN1 ATCAY ATP2B3 B3GALT1 BARX1 BCAN BOLL BPI CACNA1B CACNA1S CACNG6 CACNG7 CAMK2N2 CATIP CBFA2T3 CCBE1 CCDC149 CCDC175 CD34 CDH15 CDKL1 CES1 CFAP44 CFAP69 CFAP74 CFTR CHADL CKMT1A CLDN23 CLEC2L CLIC6 CLVS2 CMKLR2 CMPK2 CNGB1 CNIH3 CNMD CNPY1 CNTN3 CNTNAP2 COL26A1 COL4A3 COL5A3 CPNE6 CRACR2A CRISPLD2 CRYBG2 CRYM DCC DIRAS1 DLGAP3 DNAJB13 DOCK10 DRP2 DUOX2 DUOXA1 EBI3 EDN2 EDN3 EN2 EPGN ESM1 ETV7 EVX1 FAM181A FAM181B FAM186A FBN2 FBXL13 FGG FOXD3 FOXF1 FOXL1 FOXL2 FOXN4 FOXO6 FRMPD3 G0S2 GABRG3 GATA3 GDAP1L1 GFRA2 GFRA4 GJA8 GJC3 GLIPR1L2 GNAI1 GPA33 GPC2 GPR37L1 GPR4 GPR65 GPRIN3 GREB1 GREM2 GRIK4 GRIN1 GRIN2A GRK1 GSX2 HEMGN HLF HMCN2 HOXD11 HPCA HYDIN IFIT3 IL17D ISM1 ITIH5 KCNA1 KCNA5 KCNC1 KCNG3 KCNK1 KCNK10 KCNK12 KCNK2 KCNK3 KIF19 LANCL3 LGI2 LGI4 LHX8 LRRC10B LRTM2 LYPD6 MAEL MAGEL2 MAML3 MAPK10 MAPK4 MEGF10 MGAM MNX1 MST1R MYO3B NCAN NDN NECAB1 NEFM NEUROG2 NEXMIF NLRP14 NMUR2 NNAT NOL4 NR1I3 NRCAM NTNG1 NUGGC P2RX6 P3H3 PAX2 PAX5 PCDH7 PCDHB1 PCNX2 PCSK2 PDE1A PDE1C PHEX PHF21B PHF24 PITX1 PKD2L2 PKLR PLBD1 PLCB2 PLCB4 PLD4 PLD5 PLEKHB1 PLXDC2 POPDC2 POSTN PRDM6 PROX1 PRRT1B PTPRK RAB9B RAI2 RASD2 RASGEF1A RBM24 RIMS3 RNF180 ROBO3 RPL3L RRAGB RSPO2 RTN4RL2 RUNDC3A RXFP1 RXRG SEC14L5 SEMA3A SGSM1 SHANK1 SHISA7 SHISAL2A SIX3 SLAMF8 SLC16A9 SLC1A2 SLC22A4 SLC24A4 SLC26A7 SLC35D3 SLC44A5 SLC47A1 SLC49A3 SLC4A10 SLC6A11 SLC8A1 SNCAIP SOX7 SP5 SPAG8 SPATA9 SPDYA ST8SIA5 STEAP1 STEAP2 STMN4 STUM STXBP5L SUSD5 SYN2 SYNGR4 SYP SYT13 SYT4 SYT5 SYT9 TAC1 TBC1D30 TBX1 TDRKH TENM2 TF TFAP2B TFPI TMEM132E TMEM144 TMEM151A TMEM178B TMEM198 TMEM278 TMEM51 TMIE TNFSF15 TOX2 TPBGL TRPC4 TRPM8 UCP1 UNC79 UNC80 UPB1 VEPH1 VSTM5 VSX2 WDR17 WIPF3 WNT2B XKR7 XYLT1 ZNF285 ZNF831

Column: 41598_2021_82856_MOESM1_ESM.xlsx-Supp_1A_Venny_Exp_Genes-Unnamed_36
Caption: CD90 (THY-1) and CD105 (ENDOG), confirming our original data42, in addition to CD-44 (Fig. **1a**)  Supplementary Data
Genes (153): ABCB1 ACR ADGRB3 ADGRD2 ADGRF5 ADRA1A ADRB2 AGBL3 ANKRD2 ANKRD35 AQP4 ARHGEF28 ARID3C ART5 ASB16 BANK1 BCHE BDNF CA12 CA2 CA7 CAGE1 CALCR CALR3 CCDC68 CCDC71L CDHR1 CDHR4 CGAS CILP CLEC14A CNGA1 CNKSR2 CNTNAP4 CST7 CTNNA2 CTSS CYYR1 DBX2 DCLK3 DENND1C DISP2 DOCK2 DOK6 ENTPD1 EOMES EPHA5 FAM229A FAP FAT4 FGF10 FLRT2 FOLH1 FSCN2 FUT9 FZD8 GAL3ST1 GALNT18 GALNTL6 GHR GIPR GNG11 GPR37 GUCY1A2 HFM1 HPGD HTR1B HTR2A HTR2C HTR4 IFNGR2 IL12A IL13RA2 IL33 KCNE3 KLF15 LBP LBX1 LEKR1 LRFN5 LRP2BP LRRC17 LRRC3B LSAMP LSMEM2 LTBP2 MDGA2 MGST1 MKX MLNR MME MROH6 MYL11 MYOZ3 NCAM2 NEB NELL2 NETO1 NHLRC1 NLGN1 NOX4 NWD2 OASL ODAD2 OPTC PDZK1 PENK PHF7 PIWIL4 PLAAT1 PLPPR4 POPDC1 PPP1R27 PRAP1 PRLR PROKR1 PTGFR PTPRQ RAB26 RAB42 RLBP1 RUNDC3B SAPCD1 SCN7A SDR16C5 SGCG SHD SIDT1 SIT1 SLC17A8 SLC27A5 SLC2A4 SLC6A17 SLC7A2 SLITRK4 SPIB ST8SIA4 STMND1 SULT1C2 TMEM61 TMEM71 TMPRSS12 TNFRSF21 TRAF1 TRIM34 TRMT2B UBE2U UNC13C VTCN1 VTN VWA2 ZFPM2 ZNF804B
